Paper: PMC8627895
Source: Rummagene, which extracts columns of genes from supplementary tables. Genes are given as human symbols even where the study used another organism, and not in the table's order.

Column: ijn-16-7775.nxml--Formula
Caption: design for F1–F9, polynomial equations for our four dependent variables were proposed and discussed (**Table 2**)  Coded independent variables and properties of MZL-loaded SLNs prepared according to 32 full factorial designCode of (A)F1F2F3F4F5F6F7F8F9
Genes (7): ATP5PF F2 F3 F5 F7 F8 F9
